Paper: PMC4414705
Source: Rummagene, which extracts columns of genes from supplementary tables. Genes are given as human symbols even where the study used another organism, and not in the table's order.

Column: NIHMS653267-supplement-1.docx-0-Gene; nihms653267.nxml--Gene
Caption: supplied upon request. Informed investigators were given the opportunity to include text in the **Supplement**
Genes (25): DTNBP1 DISC1 DRD3 HTR2A BDNF TNF DAO GRM3 MTHFR AKT1 DRD2 ZDHHC8 APOE KCNN3 SLC6A4 DAOA SLC6A3 COMT PPP3CC PRODH NOTCH4 NRG1 DRD4 CHRNA7 RGS4

Column: NIHMS653267-supplement-1.docx-1-Gene
Caption: supplied upon request. Informed investigators were given the opportunity to include text in the **Supplement**
Genes (11): HTR2A DISC1 ZDHHC8 DRD3 MTHFR AKT1 DAOA NRG1 BDNF COMT DRD2
